Paper: PMC6199214
Source: Rummagene, which extracts columns of genes from supplementary tables. Genes are given as human symbols even where the study used another organism, and not in the table's order.

Column: ott-11-6911.nxml--Antigen
Caption: Antibodies used in this studyNFATC2β-ActinCD44CD133YAPAJUBARabbit IgG (H+L)Mouse IgG (H+L)Goat IgG (H+L)
Genes (5): AJUBA, CD44, NFATC2, PROM1, YAP1
